Source: Rummagene, which extracts columns of genes from supplementary tables. Genes are given as human symbols even where the study used another organism, and not in the table's order.

Genes (20): RAD51AP1, PENK, AGT, BDKRB1, KDR, CXCL11, POLE2, TOP2A, AVP, MUC1, GPR68, GNG4, EXO1, CDKN3, RRM2, GJA1, VCAM1, LPAR3, CENPU, PTGS2
Column: fgene-13-919301.nxml--Gene
Caption: analysis based on the three centrality methods (degree centrality, betweenness centrality, and closeness centrality). **Table 3**  Top 20 nodes of DEGs in the PPI network conducted based on 325 DEGsPTGS2AGTVCAM1GJA1GPR68MUC1KDRPROM1GNG4AVPTSC2JUPPRKAG2CXCL11CENPULPAR3BDKRB1PDPNPENKPOSTN

Genes (20): VCAM1, NKX2-1, ABCG1, MUC1, TSC2, PTGS2, CENPU, PAX2, KLHL13, PRKAG2, AVP, PDE6A, POSTN, AGT, ST3GAL6, KDR, GJA1, GNG4, ASS1, PROM1
Column: fgene-13-919301.nxml--Gene_1

Genes (20): PENK, KDR, JUP, PTGS2, GJA1, MUC1, TSC2, AGT, PDPN, CXCL11, POSTN, PROM1, AVP, GNG4, LPAR3, BDKRB1, CENPU, VCAM1, GPR68, PRKAG2
Column: fgene-13-919301.nxml--Gene_2

Paper: PMC9257071
